Paper: PMC8228005
Source: Rummagene, which extracts columns of genes from supplementary tables. Genes are given as human symbols even where the study used another organism, and not in the table's order.

Column: life-11-00510.nxml--Symbol
Caption: (2 QTLs-conformation) (Table S4 in Supplementary Materials). In these regions, we identified 14 genes (**Table 2**)  Identified genes in D_I vs. D_IIRBFOX1A2ML1NUMBKCNK2DTLFLT1MSI2ZNF385DSCN10ASCN11AWDR48TTC21AROBO2MYO10
Genes (14): A2ML1, DTL, FLT1, KCNK2, MSI2, MYO10, NUMB, RBFOX1, ROBO2, SCN10A, SCN11A, TTC21A, WDR48, ZNF385D
